Gene lists read by software from the paper's tables and supplementary files (Rummagene). Names were converted to human gene symbols, whatever the organism studied; row order is not kept.

Genes (5): LOX, LOXL2, LOXL4, LOXL1, LOXL3
Column: 41598_2017_Article_270.nxml--Unnamed_0
Caption: the human disease, we next analyzed human lung sections of five healthy donors and **1**  LOX/L family protein expression in human lung tissueLOX++++LOXL1+ to ++LOXL2++LOXL3LOXL4

Paper: PMC5428068
